Paper: PMC6900386
Gene lists read by software from the paper's tables and supplementary files (Rummagene). Names were converted to human gene symbols, whatever the organism studied; row order is not kept.

Column: MGG3-7-e859.nxml--Transcription_factor
Caption: of the secretory system such as the ER; these can be found in Table **7**  CLN3 interactions with other NCLsCLN1CLN2CLN3CLN4/DNAJC5CLN5CLN6CLN7CLN8CLN10/CTSDCLN11/GRNCLN12/ATP13A2CLN13CLN14/KCTD7
Genes (27): NRF1 NHLH1 POU2F2 GABPA FOXA1 USF2 PAX5 FOXI1 RFX5 ZEB1 PRDM1 NR2F1 ZBTB33 THAP1 EGR2 PBX1 PLAG1 FOXP1 TFAP2C ELF1 ESRRA FOXC1 E2F4 ESR1 E2F3 SP2 TP63
